Paper: PMC6082230 (part 1 of 2)
Source: Rummagene, which extracts columns of genes from supplementary tables. Genes are given as human symbols even where the study used another organism, and not in the table's order.

Column: 1415-4757-GMB-1678-4685-GMB-2017-0164-s004.xlsx-Sheet3-Symbol
Caption: Target genes in GCN5 ChIP-seq  Click here for additional data file
Genes (1296): A1BG, A4GALT, AAMDC, ABCA3, ABCA8, ABCC3, ABCC8, ABCC9, ABCD2, ABCD4, ABI3BP, ABL2, ABR, ABRAXAS1, ABT1, ACOX1, ACTL7B, ACTL8, ADAM7, ADAMTS6, ADCY6, ADGRF5, ADGRL4, ADGRV1, ADIPOQ, ADPGK, AGAP6, AGFG2, AGTRAP, AGXT2, AK5, ALAS1, ALDH18A1, ALG14, ALX1, AMBRA1, AMHR2, AMN1, AMY2B, ANGPTL4, ANKDD1A, ANKK1, ANKRD12, ANKRD13A, ANKRD40CL, ANKS1B, ANO5, ANTXR1, ANXA3, ANXA8, ANXA9, AP1M1, AP4M1, APBA2, APC, APOC2, APOL5, APOL6, AQP1, ARHGAP19, ARHGAP21, ARHGAP22, ARHGEF37, ARHGEF40, ARL6IP1, ARL8B, ARMH1, ARMH2, ARPC1B, ARPC4-TTLL3, ARRB1, ARRDC5, ART5, ASB15, ASB5, ASH1L, ASIC4, ASPG, ATAD5, ATG9B, ATOSB, ATP13A2, ATP2A3, ATP5IF1, ATP5MC1, ATP6V1A, ATP6V1C2, ATR, ATXN1, ATXN3L, ATXN7L3, AVPR1A, AZI2, B3GAT2, B4GALT7, BABAM1, BABAM2, BAZ2B, BCAS3, BCAT2, BCL2L12, BCL7B, BET1, BIRC2, BMP7, BOLA1, BPHL, BPNT2, BST2, BTN2A1, C11orf24, C11orf68, C12orf60, C15orf61, C19orf53, C1QTNF1, C1orf146, C20orf203, C22orf31, C2CD3, C2CD4C, C2CD5, C2orf42, C2orf80, C5, C5AR1, C6, C8orf82, CA2, CA7, CABLES2, CABP2, CACHD1, CALHM1, CALM1, CAMK2B, CAMP, CAPG, CAPN15, CAPN5, CAPN7, CARS2, CBY1, CCDC121, CCDC13, CCDC142, CCDC152, CCDC171, CCDC175, CCDC182, CCDC190, CCDC198, CCDC77, CCDC80, CCDC97, CCL3, CCNB2, CCR7, CD160, CD33, CD37, CD58, CD84, CDC40, CDC42EP1, CDC42EP4, CDC6, CDCA3, CDH13, CDH26, CDH6, CDHR2, CDO1, CDRT15, CELA2B, CENPM, CENPS-CORT, CEP120, CEP170, CEP57, CERS5, CES3, CETN1, CFAP107, CFAP263, CFAP36, CFAP418, CGNL1, CHCHD1, CHCHD2, CHRAC1, CHRM3, CHST11, CHST5, CIAO3, CIART, CIDEA, CIDEC, CILK1, CILP, CIMIP2B, CIMIP4, CISD1, CKAP2, CKAP4, CKAP5, CLCNKA, CLDN1, CLPSL2, CLRN1, CLSTN2, CLVS2, CNGA3, CNIH4, CNPY2, CNPY4, CNTD1, COA3, COLGALT1, COLQ, COPS5, COPS6, COPZ1, COQ4, COX6C, CPSF3, CRCT1, CRHR2, CRISP3, CRPPA, CRTC3, CRYBG2, CSF2RB, CSN1S1, CSRNP1, CST6, CTSO, CTSV, CUL5, CWC25, CX3CL1, CYB5R4, CYGB, CYP21A2, CYP27B1, DAB1, DACT1, DACT3, DAGLA, DBX1, DCAF10, DCAF15, DCHS2, DCK, DCTN2, DDAH2, DDIAS, DDIT3, DDX39B, DDX50, DEFA3, DEFB1, DEFB113, DEFB114, DEFB126, DENND1B, DESI1, DGAT2, DHCR7, DHFR, DHRS13, DHRS2, DHRS4, DHX57, DIP2C, DMBX1, DNAI4, DNAJB5, DNALI1, DNMBP, DOK4, DOK5, DPM3, DPPA3, DRAP1, DRD3, DUSP1, DUSP15, DUSP29, DUSP7, DVL3, DYNC1H1, DZIP1L, DZIP3, E2F3, EAF2, EBPL, ECHDC3, ECSIT, EDIL3, EEF1D, EEFSEC, EFCAB7, EFHC1, EIF2B4, EIF2D, EIF3F, EIF4A3, EIF5B, ELANE, ELAVL4, ELFN2, ELMO1, ELMO2, ELP2, EMC3, EN1, ENAM, ENKUR, ENTPD4, EPHX1, EPHX4, EPM2A, EPO, EPYC, ERCC6L2, ESD, ESS2, ESYT1, ETS1, ETV2, EVX2, EXOC1, EXOC2, EXOSC4, EXOSC7, EZH1, F10, F5, FAAP20, FABP1, FAM117B, FAM161A, FAM169A, FAM227A, FAM228A, FAM50B, FAM76B, FBN2, FBXL12, FBXL17, FBXL19, FBXO21, FBXO28, FBXO46, FCAMR, FDFT1, FDPS, FGB, FGF3, FGR, FLOT1, FLT3, FLYWCH1, FMNL1, FMO3, FNBP4, FOCAD, FOSL1, FOXD4, FOXN2, FPGT-TNNI3K, FPR1, FRG2B, FSCN1, FURIN, FUT5, FZD1, GAB1, GAB2, GALNT16, GALNT18, GALNT2, GALNT7, GAPDH, GARRE1, GAST, GATAD2B, GATC, GCA, GCK, GCNT1, GDF15, GDF3, GFER, GFPT1, GFPT2, GGTLC1, GHDC, GHRL, GJD2, GLDC, GLG1, GLIPR1, GMEB2, GMIP, GNG7, GNPAT, GOLGA6L10, GOT1L1, GP2, GP6, GPATCH2, GPATCH3, GPBP1L1, GPC5, GPN1, GPR153, GPR39, GPR88, GPRIN1, GPRIN2, GREB1L, GRIN2B, GRK4, GSDMC, GTF2E2, GTPBP2, GUCY1A2, GXYLT1, GZMH, H1-4, H2AZ1, H2BC17, H3-3A, H3C11, H3C4, H4C13, H4C4, HAGHL, HAUS5, HBA2, HCCS, HCRTR1, HDAC10, HDAC5, HDGFL2, HEATR5B, HELZ, HEPHL1, HERC6, HGD, HIGD1C, HIPK2, HLTF, HLX, HMGXB3, HMOX2, HNF1A, HNRNPCL2, HNRNPLL, HOGA1, HOMER2, HOOK2, HORMAD1, HOXA3, HOXB13, HOXC8, HOXD13, HOXD3, HR, HRH3, HSD3B1, HSF4, HTT, IBA57, ICA1, ICAM1, IDO1, IER3, IFI16, IFI27L2, IFIH1, IFNGR2, IGF1, IGSF10, IGSF23, IKZF4, IL15RA, IL19, ILDR2, ILF2, IMPA1, IMPA2, IMPACT, IMPDH2, INF2, ING1, ING2, INPP1, INSIG2, INTS3, IPCEF1, IQCB1, IRF9, IRGC, IRGQ, IRX1, ISCA1, ISCU, ITFG2, ITGB1BP1, ITGB3BP, ITGB7, KANK2, KANK3, KANSL3, KATNBL1, KAZALD1, KBTBD12, KCNAB1, KCNG1, KCNH5, KCNIP1, KCNJ18, KCNK3, KCTD11, KCTD15, KCTD17, KCTD2, KDM1A, KDM2A, KDM5A, KHDC4, KIAA1958, KIF26B, KIF3A, KIF5A, KIT, KITLG, KLHDC3, KLHL27, KLHL28, KNG1, KPNA1, KPNA6, KRAS, KRT13, KRT18, KRT26, KRT28, KRT33A, KRT79, KRT80, KRT86, KRTAP16-1, KRTAP19-1, KRTAP24-1, KRTAP3-2, KSR1, LACTB, LAIR1, LAMA4, LAMB1, LAP3, LCE3D, LCLAT1, LCTL, LDHC, LEAP2, LGALS3BP, LHX3, LIG4, LILRA5, LILRB3, LIPM, LIX1L, LMNA, LMO2, LOC100996401, LOC101929614, LOC102724877, LONRF2, LPAR2, LRIF1, LRIG3, LRIT3, LRP12, LRRC14, LRRC25, LRRC49, LRRC66, LRRIQ3, LSM11, LSM3, LSM4, LTBP4, LTO1, LUM, LY86, LYL1, LYZL6, MAD1L1, MAD2L1BP, MAFB, MAL2, MAP10, MAP2K2, MAP3K1, MAP6, MAPK3, MASP1, MATN3, MATN4, MB21D2, MBD5, MBD6, MBNL1, MCAM, MCM7, MCRS1, MCUB, MEA1, MESD, MET, MEX3A, MFAP5, MFF, MFSD11, MGRN1, MIA2, MICALL1, MICOS10-NBL1, MID1, MIEF1, MIER1, MIGA1, MILR1, MIPOL1, MISP, MKLN1, MKRN1, MKRN2OS, MKS1, MLEC, MMP2, MOGAT2, MOGS, MORN2, MPEG1, MPG, MPZL1, MRAS, MRC1, MRPL12, MRPL35, MRPL36, MRPL55, MRPL58, MS4A18, MS4A2, MS4A4E, MSH3, MSL1, MSL3, MSRB2, MST1, MSTO1, MTERF1, MTF2, MTFMT, MTLN, MTMR12, MTMR9, MTRES1, MUC19, MUCL3, MYL12A, MYOT, NAA15, NAGK, NAGLU, NAIF1, NAT16, NBPF19, NBPF20, NBPF3, NCKIPSD, NCOA1, NCOA5, NDRG2, NDST1, NDST2, NDUFA3, NDUFA9, NDUFC1, NEIL2, NELFA, NENF, NEUROD2, NFE2, NGDN, NIN, NINJ2, NLGN2, NLGN4X, NMNAT2, NMRAL1, NMRK1, NMS, NOBOX, NOL3, NOP14, NOTO, NPFFR1, NPIPA7, NPIPB3, NPR2, NRARP, NRBP2, NSMF, NUDT14, NUDT22, NUFIP2, NUP107, NUP93, NUP98, NYAP2, OBSL1, OCM, ODAPH, ODF2, OLFM1, OLFM2, OOSP2, OR10AD1, OR10T2, OR10V1, OR10W1, OR11A1, OR14A16, OR14C36, OR1L3, OR2A1, OR2AG2, OR2B11, OR2M5, OR2T2, OR2T8, OR4C5, OR4K15, OR51D1, OR51T1, OR51V1, OR52E2, OR52K1, OR52P1, OR5K3, OR5M10, OR6Y1, OR9Q2, ORC4, ORMDL3, OSBPL2, OSCAR, OSTF1, OTOP1, OTUD4, OXA1L, P3H2, P4HA3, P4HTM, PAK1, PALD1, PANX2, PAPOLA, PAPPA2, PARP16, PCBP3, PCBP4, PCGF2, PCID2, PCOLCE2, PCP4L1, PCTP, PCYT1A, PDE2A, PDE3A, PDE6A, PDK4, PDSS1, PDXDC1, PDYN, PEX11B, PEX7, PGAM1, PGAP2, PGLYRP4, PHACTR3, PHAX, PHF1, PHLDA3, PHYKPL, PIK3R3, PIKFYVE, PIN1, PINX1, PITX3, PKD1L3, PKLR, PLA1A, PLA2G15, PLA2G2A, PLA2G4E, PLAAT5, PLAUR, PLCD1, PLEKHA5, PLEKHF1, PLEKHJ1, PLIN4, PLOD1, PLPBP, PLPP7, PLPPR4, PLSCR5, PNPLA1, POGLUT3, POLD2, POLE4, POLR2F, POLR2J2, POLR3GL, POM121C, PON2, POT1, POU2AF3, POU3F1, POU5F1, PPIAL4C, PPIAL4G, PPIH, PPIL4, PPM1B, PPM1E, PPM1L, PPME1, PPP1R16B, PPP1R36, PPP1R9A, PPP1R9B, PPP2CA, PRAM1, PRB3, PRCP, PRDM7, PRELID1, PRELP, PREPL, PREX1, PRG2, PRG3, PRICKLE2, PRKACA, PRKCH, PROM2, PRP4K, PRPS1L1, PRR12, PRR16, PRR5-ARHGAP8, PRR9, PRRC2C, PRSS53, PSD4, PSMC6, PSMD12, PSME2, PSMG3, PTF1A, PTGER4, PTGFRN, PTPN1, PTPRB, PTPRK, PTPRN2, PURA, PWP1, PXDN, PXDNL, PYCARD, PYCR1, PYCR2, QRFPR, QTRT1, R3HDML, RAB11FIP5, RAB19, RAB24, RAB33B, RAB3GAP2, RAB40B, RAB5B, RAB5C, RAB7B, RAB9A, RABAC1, RABEP2, RABGAP1L, RAD51B, RAET1E, RAET1G, RALGPS1, RAMP3, RAPGEF1, RAPGEF5, RASA1, RASGEF1A, RBKS, RBL1, RBM4B, RBPJL, RCOR3, RD3, RDX, RERE, RERGL, RESP18, RFLNB, RGMB, RGS16, RGS3, RHCE, RHOQ, RIOX2, RMDN3, RNASEH1, RNASEH2A, RNASEH2B, RND2, RNF123, RNF135, RNF175, RNF181, RNF225, RNF31, RPGRIP1, RPH3AL, RPL21, RPL39L, RPL41, RPLP1, RPP30, RPS14, RPS3, RPS5, RPS7, RPS9, RRAS, RSAD1, RSF1, RTBDN, RTF2, RTL6, RTRAF, RTTN, RUFY3, RUSC2, RXFP1, S100A10, S100A7A, SACK1C, SAMD12, SART3, SBDS, SBF2, SCAF1, SCART1, SCCPDH, SCEL, SCMH1, SCOC, SDC3, SDC4, SDHAF3, SDR16C5, SEC24C, SECISBP2L, SEMA3G, SENP5, SERPINA12, SERPINB7, SERTAD1, SESN3, SF3A2, SF3A3, SF3B3, SFN, SFT2D2, SGSM2, SH3RF1, SHTN1, SIGLEC8, SIGMAR1, SIPA1L1, SKA1, SKAP1, SKP1, SLC16A14, SLC16A8, SLC22A1, SLC22A10, SLC22A12, SLC22A13, SLC22A16, SLC22A25, SLC25A25, SLC25A33, SLC25A36, SLC25A39, SLC26A2, SLC26A6, SLC27A5, SLC28A2, SLC29A2, SLC2A7, SLC34A1, SLC35D1, SLC38A1, SLC39A5, SLC39A9, SLC43A1, SLC47A1, SLC4A1AP, SLC6A12, SLCO1C1, SLF2, SLIT3, SLK, SMAD2, SMARCA2, SMARCC1, SMCO4, SMG7, SMIM13, SMIM35, SMPD2, SMTNL1, SMUG1, SMYD3, SNRNP35, SNX11, SNX24, SNX4, SOCS3, SOWAHB, SPATA17, SPDL1, SPG11, SPIC, SPINK13, SPINK14, SPINK8, SPO11, SPOCK1, SPRR2A, SPRY4, SPRYD3, SRBD1, SRPK1, SRSF4, SSBP1, SSR2, SSR3, SSU72, SSUH2, ST3GAL3, ST3GAL6, ST6GALNAC4, ST6GALNAC6, STAC, STAC2, STAT6, STK32B, STK35, STPG4, STRN, STRN3, STUM, STXBP6, STYXL1, SUDS3, SYCP1, SYNE3, SYNGR1, SYT10, SYT7, SYTL2, TAF3, TAF4B, TAF5, TAF5L, TAF6, TAS2R60, TASOR2, TASP1, TBC1D10A, TBC1D12, TBC1D5, TBL1XR1, TBL3, TBPL2, TBXAS1, TCAIM, TCEA2, TCF7L2, TCTN1, TDG, TDRKH, TECTB, TEN1, TENM4, TERT, TEX261, TF, TFPI2, TGFBR2, TGFBRAP1, TGS1, THOP1, TIGD5, TIGIT, TINCR, TJP3, TM4SF4, TM6SF2, TMC3, TMCO1, TMED9, TMEM102, TMEM120A, TMEM130, TMEM140, TMEM167B, TMEM184A, TMEM184B, TMEM191B, TMEM202, TMEM212, TMEM214, TMEM231, TMEM38A, TMEM52, TMEM53, TMEM63A, TMEM68, TMEM69, TMEM89, TMPRSS11A, TMPRSS11B, TMUB1, TNNT2, TNPO2, TOGARAM1, TOMM70, TOP1MT, TOR1AIP2, TP53TG5, TPBG, TPPP, TPST1, TRAF3IP3, TRAF4, TRAM1, TRIAP1, TRIM45, TRIM66, TROAP, TRPM7, TRPT1, TRUB1, TRUB2, TSHR, TSPAN10, TSPAN15, TSPAN18, TSPAN31, TSPAN9, TSPEAR, TSR1, TTBK2, TTC22, TTC31, TTC39A, TTLL12, TUBB, TUBGCP4, TUSC1, TUSC3, TXNDC9, UACA, UBA6, UBE2E2, UBE2F, UBE2W, UCHL1, UCK2, UGP2, UNC13B, UQCR11, URB2, USH2A, USP13, USP17L11, USP17L18, USP38, USP5, UST, UTP20, UVRAG, UVSSA, VAX2, VCAN, VPREB3, VPS25, VPS37C, VTI1B, VWA7, WASF1, WBP11, WDR35, WDR64, WFDC5, XCL2, XPC, XRCC2, XRCC6, YIPF3, YJU2B, YWHAB, ZBTB1, ZBTB37, ZBTB45, ZBTB47, ZBTB8A, ZC3H11B, ZC3H18, ZC3HAV1L, ZCCHC24, ZCWPW1, ZCWPW2, ZDHHC18, ZDHHC19, ZDHHC22, ZDHHC3, ZFHX3, ZFP64, ZFYVE1, ZKSCAN1, ZMIZ2, ZMYND19, ZNF14, ZNF140, ZNF143, ZNF180, ZNF233, ZNF248, ZNF25, ZNF263, ZNF384, ZNF396, ZNF418, ZNF423, ZNF454, ZNF462, ZNF480, ZNF518B, ZNF524, ZNF552, ZNF554, ZNF560, ZNF562, ZNF576, ZNF599, ZNF625, ZNF646, ZNF653, ZNF662, ZNF668, ZNF768, ZNF776, ZNF80, ZNF853, ZPBP2, ZRANB2, ZSCAN29

Column: 1415-4757-GMB-1678-4685-GMB-2017-0164-s005.xlsx-SAOSmRNA-AccID
Caption: Target genes in USP22 RNA-seq  Click here for additional data file
Genes (1361): A4GALT, AARS1, ABCA2, ABCB1, ABCB4, ABCC3, ABCG1, ABHD17A, ABL2, ABLIM3, ABTB2, ACAD11, ACADS, ACAT2, ACE, ACKR3, ACOT11, ACP3, ACSL5, ACSS1, ACSS2, ACTB, ACTG1, ADA, ADAMTS1, ADAMTS13, ADAMTS16, ADAMTS7, ADAMTS9, ADHFE1, ADM, ADM2, ADPRH, ADRA1A, ADSS1, AFTPH, AGA, AGT, AHDC1, AHR, AIF1L, AJUBA, AKAP3, AKAP6, AKNA, ALAD, ALDH1A3, ALDH1L2, ALDH5A1, ALDOA, ALDOC, ALKBH7, ALOX5AP, ALPI, ALPK2, AMIGO2, AMT, AMY2B, ANGPTL4, ANKFN1, ANKRD1, ANO5, ANXA6, AOC2, AOPEP, AOX1, APCDD1, APEH, APOL3, APOL4, APOL6, AQP1, ARHGAP24, ARHGAP29, ARHGAP44, ARHGEF25, ARHGEF37, ARHGEF39, ARID3A, ARL4A, ARMH4, ARRB1, ARSK, ASAH1, ASAH2B, ASIC1, ASNS, ASPM, ASS1, ATAD1, ATF3, ATG2A, ATP1A2, ATP2A1, ATP5F1A, ATP6V1C1, ATP8B1, ATXN3, AXIN2, AXL, B3GALNT2, B4GALNT3, B4GALNT4, BBLN, BBS10, BCAM, BCAS3, BCL2, BCL9, BEAN1, BEST1, BEX2, BIN1, BKGD, BLVRB, BMAL1, BMP2, BORCS7, BRCA1, BRI3, BSN, BST2, BTF3L4, C10orf71, C1QL1, C1QL4, C1R, C1orf115, C1orf162, C2orf81, C3, C4A, C4B, C5, C5AR2, C5orf34, CA12, CA9, CACNA1D, CACNA1E, CACNA1G, CACNA2D2, CACNB2, CACNG4, CAMK2G, CAND2, CAPN3, CAPN5, CAPNS1, CARD16, CARD6, CARMIL3, CASP1, CASTOR2, CAV1, CAV3, CAVIN1, CAVIN3, CBLB, CCDC167, CCDC28B, CCDC3, CCDC40, CCDC80, CCDC87, CCDC91, CCN1, CCN4, CCND1, CCNF, CCNH, CCPG1, CCS, CD248, CD274, CD36, CD44, CD7, CD74, CDC20, CDCA2, CDH23, CDK18, CDK6, CDKN2AIP, CDKN2C, CDO1, CDX1, CEACAM19, CEBPB, CEBPG, CELSR2, CENPE, CENPF, CEP19, CFD, CH25H, CHAC1, CHMP4A, CHMP4C, CHORDC1, CHRNA1, CHST6, CIB2, CILP, CISH, CITED4, CKB, CKM, CLCF1, CLDN1, CLDN15, CLGN, CLHC1, CLIC3, CLIP4, CLK1, CLK4, CLMP, CLSTN3, CLTCL1, CMKLR2, CMTR2, CNIH2, CNIH3, CNKSR1, CNN2, CNTN1, COL11A2, COL13A1, COL15A1, COL18A1, COL3A1, COL4A6, COL5A3, COL8A2, COLEC12, COLGALT2, COLQ, COMMD9, COQ8B, CORO1A, CORO2B, COXFA4L2, COXFA4L3, CPEB1, CPED1, CPNE5, CPNE7, CPT1A, CPT1B, CPXM1, CREB3L1, CREBL2, CRIP2, CRISPLD2, CRLF1, CRLF3, CROCC, CRYL1, CSDC2, CSF2, CSPG4, CSPG5, CST7, CTH, CTNS, CTRL, CTSF, CTSS, CUL7, CXADR, CXCL1, CXCL10, CXCL14, CXCL2, CXCL3, CXCL8, CXXC4, CYP1A1, CYP20A1, CYP4V2, DAAM2, DACT3, DAPK3, DBN1, DBNDD1, DCAF12L2, DCAF17, DCBLD1, DDIT3, DDR2, DDX54, DDX60, DDX60L, DECR2, DENND2A, DENND2B, DENND2D, DENND6B, DEPDC1B, DEPP1, DGKE, DGKZ, DHCR24, DHCR7, DHRS1, DHRS2, DHRS3, DHRSX, DIO2, DIPK1B, DIRAS1, DISP2, DLL1, DLX2, DMBT1, DMGDH, DNAAF5, DNAH10, DNAH17, DNAI4, DNAJB5, DNAJB9, DNHD1, DNM1, DNMT3B, DOCK2, DOCK3, DOK2, DOK3, DOK4, DPF3, DPYSL2, DRAM1, DRAXIN, DRD2, DTX3L, DTX4, DUSP10, DYRK1B, DYSF, ECEL1, ECM1, EDN1, EEF2, EFCAB12, EFHD1, EFHD2, EFNA3, EFNB1, EFR3B, EGLN3, EHD1, EHF, EIF1, EIF1B, EIF3L, ELAVL2, ELF1, ELFN1, ELFN2, EMILIN1, EMILIN3, EML3, EMP1, ENDOG, ENHO, ENO3, ENTPD3, ENTREP3, EPOP, EPRS1, EPSTI1, ERAP1, ERAP2, ERBIN, ERCC2, ERN1, ESRP1, ESS2, ETV5, EVA1A, EVI2A, EVI5L, EVL, EXOSC8, F2R, F2RL1, FADS2, FAM117A, FAM117B, FAM149A, FAM171A2, FAM178B, FAM229B, FAM24B, FAM78A, FAM78B, FASN, FBN2, FBXL7, FBXL8, FBXO32, FBXO9, FBXW9, FCRLA, FDFT1, FDXR, FERRY3, FGD3, FGF13, FGF2, FGFBP2, FGFR2, FGFR3, FHOD1, FJX1, FKBP11, FLCN, FLG, FLRT1, FN1, FNDC1, FNDC10, FNIP1, FOS, FOSB, FOSL1, FOXJ1, FOXN1, FRAT1, FRZB, FSCN1, FSTL4, FTH1, FXYD1, FXYD6, FXYD6-FXYD2, GABBR1, GABRE, GADD45A, GADD45G, GALK1, GALNT13, GALNT14, GALNT15, GAMT, GAS1, GAS2L1, GAS6, GCK, GDF15, GDNF, GEM, GFPT1, GHR, GIMAP2, GIPC3, GJB2, GKAP1, GLIS1, GLRB, GM2A, GNAI2, GNAZ, GNPTAB, GOLGA8A, GOLGA8B, GOLIM4, GOT1, GPLD1, GPNMB, GPR161, GPR162, GPR39, GPR45, GPR68, GPS1, GPSM1, GPSM3, GPT2, GRIK4, GRIN3B, GSN, GSTM4, GTF2F2, GTF2H1, GTF2H2, GTF2IRD2B, GTF3C1, GTPBP10, GTPBP2, GUCY1B1, GYG2, GZMB, H1-2, H2AX, H2BC5, H3-3A, H4C8, HARBI1, HAS2, HAX1, HCFC1R1, HCFC2, HCN1, HDAC5, HDAC9, HDGFL2, HERC6, HERPUD1, HEXIM1, HIC1, HIF1A, HMG20B, HMGA2, HMGCS1, HMOX1, HMX2, HNMT, HNRNPD, HOMER2, HOXA13, HOXB13, HOXB9, HPDL, HSD17B14, HSPA13, HSPA1A, HSPA1B, HSPA2, HSPA8, HSPA9, HSPBAP1, HSPG2, HTATIP2, IARS1, IBSP, ICAM1, ID1, ID2, IDH2, IFI27, IFI44L, IFI6, IFIH1, IFIT3, IFITM2, IFITM5, IFRD1, IFT70A, IGFBP5, IGFBP7, IGFL3, IGFN1, IGSF3, IHH, IL11RA, IL12A, IL15, IL15RA, IL1RAP, IL20RB, IL23A, IL32, IL36RN, IL6, IL6ST, IL7R, INCENP, INHBA, INHBB, INHBE, INPP5D, INSC, INSIG1, INTS1, IP6K3, IQCB1, IQSEC1, IRF1, IRF7, IRF9, IRS2, IRX5, IRX6, ISG20, ISLR, ITGA6, ITGA7, ITGB4, ITGB8, ITK, ITPRIP, JCAD, JDP2, JUP, KANK4, KBTBD4, KCNA4, KCNAB2, KCNAB3, KCNH1, KCNH3, KCNJ2, KCNMB4, KCNN3, KCNN4, KCTD15, KDM4B, KIF14, KIF1A, KIF20A, KIF22, KIF26A, KIF5A, KIF5C, KIF6, KIFC1, KLF5, KLHL10, KLHL29, KREMEN1, KRT7, KRT86, L1CAM, L3MBTL4, LACC1, LAMA4, LAMTOR3, LARS1, LCN2, LCP1, LDB3, LDHA, LDLR, LEAP2, LEFTY1, LFNG, LGALS12, LGI2, LGI3, LGR5, LHX4, LHX9, LIF, LIMS3, LIPG, LLGL1, LLGL2, LMNB1, LMTK1, LNX1, LOC102724428, LONRF3, LOXL1, LPAR5, LRATD2, LRFN1, LRIG3, LRP2BP, LRP4, LRRC10B, LRRC15, LRRC45, LRRC49, LRRC66, LSP1, LSS, LTB4R, LTBP2, LTF, LTO1, LY6G5B, LY6K, LYG1, LYPD1, LYPLAL1, LYRM1, LZIC, MACROD2, MAFF, MAGED1, MAGEE1, MAGEH1, MAML3, MAOA, MAP1B, MAP1LC3B, MAP1LC3B2, MAP2K6, MAP3K11, MAP3K6, MAP3K7CL, MAP4K2, MAP6D1, MB, MBNL2, MCM5, MCOLN3, MCRS1, MCTP1, MDM4, MECOM, MEGF6, MELTF, MEPE, MERTK, MET, METTL27, METTL8, MEX3A, MGAT3, MGAT5B, MIA2, MIMS1, MKI67, MLLT11, MMAB, MMADHC, MMP11, MMP15, MNMIP1, MPND, MPP2, MR1, MSANTD2, MSRB1, MTCL2, MTRR, MVD, MVK, MX1, MX2, MXD1, MXD3, MXD4, MXRA8, MYH3, MYL1, MYL3, MYL6, MYO18A, MYOF, MYT1, NACC2, NARF, NARS1, NAT14, NAT16, NBEAL1, NCALD, NCAPD2, NCLN, NCOA7, NCOR2, NDFIP2, NDRG1, NDRG2, NDUFB7, NEBL, NEMP1, NEURL1B, NFE2, NFIL3, NFKBID, NGF, NGFR, NHERF1, NHLH1, NHLRC2, NHS, NIBAN1, NID2, NIPAL4, NIPSNAP1, NKAIN2, NKD1, NLGN2, NMI, NOA1, NOAZFP, NOD2, NOP53, NOP9, NOS1AP, NOTCH3, NPC1, NPHP4, NPIPA1, NPIPA2, NPIPA5, NPIPA7, NPIPA8, NPTX1, NPTX2, NQO1, NR1D1, NRP2, NRTN, NRXN2, NSDHL, NT5C3A, NT5DC2, NTHL1, NTM, NTRK1, NTRK2, NUB1, NUP37, NUPR1, NYNRIN, OAS1, OAS2, OAS3, OCLN, OGT, OLFM2, OLFML2B, OLFML3, ORC6, OSBPL5, OSBPL7, OSCAR, OSGIN1, OTUB2, OXTR, P3H2, P3H3, PABPC1L, PADI2, PAK1IP1, PAK4, PALD1, PANX3, PAPPA2, PARP12, PARP14, PARP6, PATL2, PCDHB5, PCDHGC3, PCED1B, PCK2, PCMTD2, PCYT2, PDE3A, PDE5A, PDE8B, PDGFB, PDGFRB, PDK4, PDZD4, PDZD7, PELI3, PFKFB4, PFKL, PGAM1, PGAM2, PGAM4, PGF, PGK1, PHLDA1, PHLDB2, PHLDB3, PHOSPHO1, PHRF1, PI15, PIANP, PIAS3, PID1, PIERCE1, PIF1, PIGZ, PIK3C2B, PIK3R5, PIK3R6, PIMREG, PITPNC1, PITPNM1, PITPNM3, PKD1L2, PKM, PKMYT1, PLA2G4C, PLAC8L1, PLAU, PLAUR, PLCB1, PLCB3, PLCD1, PLD2, PLD6, PLEKHF1, PLEKHG4B, PLEKHG5, PLEKHH1, PLEKHO1, PLIN3, PLK1, PLPP7, PLPPR3, PLSCR1, PLXNC1, PMAIP1, PMF1, PMF1-BGLAP, PNMA8A, PNOC, PNPT1, PODNL1, POLD1, POPDC1, POPDC2, POPDC3, POTEE, POTEF, POTEJ, POU2F3, POU3F4, PPARG, PPCDC, PPFIA3, PPFIA4, PPFIBP2, PPIL4, PPP1R15A, PPP1R1B, PPP1R3F, PPP2R5C, PPP2R5D, PPP6R2, PRDM16, PRELID3A, PRELP, PREPL, PRNP, PROM1, PRPH, PRR5, PRRT3, PRRX2, PRSS50, PRSS56, PRUNE2, PSAT1, PSD, PSG1, PSMC3IP, PSMD3, PSMG1, PTGDS, PTGER4, PTGES, PTGFRN, PTGS2, PTH1R, PTHLH, PTOV1, PTP4A3, PTPDC1, PTPRN, PTPRR, PTPRU, PTPRZ1, PTX3, PXMP4, PXYLP1, PYCR3, PYGM, PYM1, QRICH2, R3HCC1L, RAB34, RAB36, RAB39B, RAB3A, RAB40B, RAB40C, RAC3, RADIL, RASA3, RASD1, RASD2, RASGEF1B, RASGRP3, RASL11B, RASL12, RASSF1, RBCK1, RBM18, RBM39, RCAN1, RCAN2, RCAN3, RCN3, REC8, REEP2, RENBP, RGCC, RGMA, RGS16, RHOBTB1, RHOBTB2, RHOU, RIN1, RIOK3, RIOX2, RIPK4, RNASEH2B, RND3, RNF144A, RNF149, RNF150, RNF152, RNF26, RNF43, RNF6, RNMT, ROBO2, ROBO4, ROGDI, ROR1, ROS1, RPF2, RPL15, RPL18, RPL18A, RPL22L1, RPL28, RPL4, RPL7A, RPS10, RPS14, RPS18, RPS5, RPS6KA6, RRAGC, RRBP1, RRN3, RSAD2, RSL24D1, RTL8C, RTN4RL1, RUNDC3B, RUNX1T1, RUNX3, RYBP, S100A4, SACK1D, SACK1G, SAMD14, SAMD5, SAMD8, SAMD9L, SAPCD2, SAT1, SBDS, SBK1, SCAMP5, SCARA5, SCD, SCFD1, SCN3B, SCNN1A, SCUBE3, SEC11C, SEC61A2, SEL1L, SEMA3B, SEMA3C, SEMA3F, SEMA4F, SEMA4G, SEMA5A, SEMA6A, SEMA6C, SEMA6D, SEPSECS, SERF1B, SERINC1, SERPINA5, SERPINA6, SERPINI1, SESN2, SGCE, SGK1, SGO2, SGTB, SH3BP1, SH3BP5L, SH3GLB2, SHB, SHC4, SHKBP1, SHPK, SHROOM2, SIDT2, SIK1, SIRT1, SIX2, SLA, SLAMF7, SLC15A3, SLC16A2, SLC16A3, SLC16A6, SLC17A7, SLC19A2, SLC1A4, SLC1A5, SLC22A15, SLC23A3, SLC25A10, SLC25A37, SLC25A43, SLC25A6, SLC29A2, SLC29A4, SLC30A6, SLC30A7, SLC31A1, SLC35A1, SLC35A3, SLC35B3, SLC37A4, SLC38A1, SLC38A2, SLC38A3, SLC38A6, SLC38A9, SLC39A14, SLC3A2, SLC41A2, SLC43A2, SLC43A3, SLC4A5, SLC4A7, SLC6A15, SLC6A9, SLC7A1, SLC7A11, SLC7A5, SLC7A8, SLC8A3, SLC9A3, SLFN12, SLFN12L, SLFN5, SLIT3, SLITRK5, SMAD7, SMPD3, SMPDL3B, SMTN, SNAI1, SNAPC1, SNAPIN, SNCAIP, SNCB, SNRPA, SNTA1, SNX21, SNX22, SOD3, SORBS2, SOX18, SOX9, SP6, SP7, SPAG4, SPARCL1, SPATC1L, SPHK1, SPINK1, SPP1, SPRY2, SPTB, SPTBN5, SQLE, SQSTM1, SRD5A3, SREBF1, SREBF2, SSUH2, ST3GAL5, ST6GAL2, ST7L, STAC2, STARD8, STC2, STEAP1, STOX2, STRA6, STX3, SUFU, SULT1A3, SUOX, SUPT3H, SVEP1, SYPL1, SYTL3, TAOK2, TARS1, TAS2R5, TATDN1, TBC1D15, TBCD, TBL3, TBX2, TCAF2, TCEA1, TCEA2, TCTN2, TEKT2, TELO2, TENT5B, TES, TEX30, TGFA, TGFB2, TGIF1, TGM3, THAP6, THEMIS2, THOP1, THRB, TIGAR, TIGD4, TIMM44, TIMP3, TIPARP, TIPE1, TLE2, TLE6, TLR3, TLR6, TMCO6, TMEM116, TMEM119, TMEM126B, TMEM140, TMEM143, TMEM168, TMEM192, TMEM200B, TMEM216, TMEM256, TMEM267, TMEM268, TMEM35B, TMEM37, TMEM38B, TMEM47, TMEM63C, TMEM69, TMEM79, TMEM8B, TMIE, TMSB15A, TNC, TNFRSF10B, TNFRSF10D, TNFRSF12A, TNFRSF14, TNFRSF21, TNFSF4, TNN, TNNC1, TOP2B, TPPP3, TRAPPC12, TRAPPC6B, TRAPPC9, TRIB3, TRIM15, TRIM22, TRIM28, TRNP1, TRPC1, TSC22D3, TSEN15, TSPAN11, TSPAN13, TSPAN18, TSPAN33, TUBB2A, TUBB3, TUBB4A, TUBB4B, TUBE1, TUSC1, TVP23B, TYW5, U2AF1, U2AF1L4, UAP1L1, UBD, UBE2L6, UCN2, UFM1, ULBP1, UNC45A, UPF3B, UPP1, UST, UTP25, VAMP7, VASH1, VASH2, VCAM1, VCAN, VEGFA, VEGFC, VPS26B, VPS51, VSNL1, VSTM4, VWA1, WARS1, WASHC3, WBP4, WDR75, WNK2, WNT11, WNT5B, WNT6, XPOT, YAP1, YARS1, YJEFN3, YPEL1, YWHAZ, ZBED11, ZBTB10, ZBTB2, ZBTB21, ZBTB45, ZBTB46, ZCCHC24, ZCCHC8, ZDHHC21, ZFP2, ZFYVE21, ZGLP1, ZMYND10, ZNF107, ZNF230, ZNF341, ZNF395, ZNF419, ZNF423, ZNF45, ZNF585B, ZNF672, ZNF697, ZNF770, ZNF771, ZNG1E, ZSCAN5A
